Paper: PMC3885174
Source: Rummagene, which extracts columns of genes from supplementary tables. Genes are given as human symbols even where the study used another organism, and not in the table's order.

Column: v1.xml-Table_2-Disorder
Genes (38): AR BMP15 CAPN10 CDKN1B COL4A6 CPEB1 CYP11A1 CYP19A1 DENND1A FBN3 FER1L6 FIGLA FOXL2 FSHR FTO GDF9 HMGA2 IMMP2L INHA INS INSR LHX8 MAP4K4 MEIG1 NANOS3 NOBOX PLCB1 RAD51B RB1CC1 RBBP8 SALL4 SF1 SHBG SOS1 SRD5A1 SRD5A2 STAR TCF7L2
